Paper: PMC10291891
Source: Rummagene, which extracts columns of genes from supplementary tables. Genes are given as human symbols even where the study used another organism, and not in the table's order.

Column: main.pdf-27-Unnamed_0
Genes (7): ID1, MEST, PEG3, PIEZO2, PSEN1, PSEN2, TPM2

Column: main.pdf-36-Unnamed_0
Genes (7): GLOD4, MEST, PIEZO2, PSEN1, PSEN2, PSMB1, TPM2
